Paper: PMC7802931
Source: Rummagene, which extracts columns of genes from supplementary tables. Genes are given as human symbols even where the study used another organism, and not in the table's order.

Column: pone.0245155.s008.docx-0-Target
Caption: μl of 1:50 diluted cDNA was used for quantitative PCR amplification using target-specific primers (**S1 Table**)  Primers used for qPCR.(DOCX)  Click here for additional data file
Genes (23): BAX, BNIP3, BNIP3L, COX4I1, CS, DNM1L, FUNDC1, GABARAPL1, HADH, HK2, IL6, MAP1LC3A, MAP1LC3B, NRF1, OPA1, OPTN, PINK1, PRKN, RPL13A, SLC2A1, SOD1, SQSTM1, XDH
